Paper: PMC11749387
Gene lists read by software from the paper's tables and supplementary files (Rummagene). Names were converted to human gene symbols, whatever the organism studied; row order is not kept.

Column: load052_suppl_Supplementary_Figures_S1-S11_Tables_S1-S6.docx-1-Gene
Genes (15): PNPLA2, GPD2, CDS2, ADIPOQ, ACACA, FASN, IL10, IL6, SLC2A4, ADPGK, LIPE, AGPAT1, ACSL4, HK3, FABP4
